Paper: PMC4521293
Source: Rummagene, which extracts columns of genes from supplementary tables. Genes are given as human symbols even where the study used another organism, and not in the table's order.

Column: jhg201515a.nxml--Genes
Caption: patients, 5 APP mutations in 35 patients and 16 MAPT mutations in 84 patients (**Table 1**)  Summary of genetic features of Japanese FAD and FTDP-17PSEN1PSEN2APPMAPTGRN
Genes (5): PSEN1 APP GRN PSEN2 MAPT
